Paper: PMC7010235
Gene lists read by software from the paper's tables and supplementary files (Rummagene). Names were converted to human gene symbols, whatever the organism studied; row order is not kept.

Column: pone.0227191.s001.xlsx-Training_set-Gene
Caption: training procedure exploiting a dataset composed of cholesterol levels and genotypes of mutated patients (**S1 Table**)  In silico cholesterol model training set.Phenotype, genotype information and reference paper of each element of the data set used to train the model.(XLSX)  Click here for additional data file
Genes (7): CETP, LCAT, ABCA1, LDLR, APOE, APOB, CYP7A1
